Paper: PMC11901346
Gene lists read by software from the paper's tables and supplementary files (Rummagene). Names were converted to human gene symbols, whatever the organism studied; row order is not kept.

Column: ajpheart.00332.2024.nxml-Table_2-mRNA
Genes (33): TNS1, TUBB2A, RBM38, RNF182, E2F2, ROGDI, FKBP8, RUNDC3A, BLVRB, GUK1, DMTN, KLF1, MYOM2, CARM1, IL4R, ITGB3, DCAF12, ATOSB, ASCC2, TRIM58, RAD23A, NPRL3, SLC12A1, DNAJA4, CXCL5, MRC2, TMCC2, HBQ1, EVI2A, BCL2L1, PF4, MARCHF8, GYPB
